Paper: PMC12412502
Source: Rummagene, which extracts columns of genes from supplementary tables. Genes are given as human symbols even where the study used another organism, and not in the table's order.

Column: ADVS-12-e00216-s002.xlsx-Supplementary_Table_2-Table_S2_Epithelial_Subtype_Signature
Genes (85): CTDSPL, AOPEP, FOXP1, GPSM2, TBC1D4, CENPP, FOS, TUT4, STAG1, LAMA5, MVP, TRERF1, FKBP5, HRH1, BNC2, SMYD3, HIVEP3, SNRNP70, ATP1A1, NFIB, SLC39A11, SNTB2, AGPAT4, GOLGA8B, TNRC18, NLRP1, MPHOSPH8, SYNE2, PAK2, XAF1, THSD4, TNS4, DTNB, PACS1, DDB2, PKD1, WWOX, PILRB, ARGLU1, LGR4, PNISR, MEIS2, AHCYL2, PDE7A, LIMA1, MPZL1, WDPCP, C12orf75, IMMP2L, DENND2B, TENM2, APPL2, SMAD3, SRSF11, TSHZ2, RASGEF1B, CLSTN1, TP63, SVIL, SIRAL2, NCOA7, CACNB4, ANKRD10, ADAM10, TRPM7, IGF1R, PIK3C2G, FGFR2, SP100, ANTXR1, EPB41L1, NF1, MAPKBP1, PRKCA, ADCY3, MICAL3, CROT, MAP3K14, ATP1B3, RNF213, HNRNPA2B1, RFX7, GRIP1, TENM4, MOXD1

Column: ADVS-12-e00216-s002.xlsx-Supplementary_Table_2-Unnamed_1
Genes (20): SLC7A1, VAV2, NRG1, HIP1, CCDC88A, SMC4, TNC, ABCC3, COL4A5, LAMC2, NUCKS1, KCNQ5, CEP290, GCLC, DOCK5, SLC7A11, TRIM56, SDK2, PRH1, FNDC3B

Column: ADVS-12-e00216-s002.xlsx-Supplementary_Table_2-Unnamed_2
Genes (20): UBE2E2, PKP1, SERPINB5, FABP5, DSG3, FRMD6, HIBCH, FLNB, KLF6, NOTCH3, LY6D, RASGRP1, GALNT6, MTSS1, ANXA2, DSP, DSC3, CDH3, TPD52L1, STIM1

Column: ADVS-12-e00216-s002.xlsx-Supplementary_Table_2-Unnamed_3
Genes (5): KRT6B, KRT16, LYPD3, BNIPL, KRT6C

Column: ADVS-12-e00216-s002.xlsx-Supplementary_Table_2-Unnamed_4
Genes (295): OXCT1, DIO2, MTMR3, CLEC16A, FABP5, SCAPER, ACAD9, AUTS2, MAML3, PLA2G4F, EPB41, JUP, CNKSR3, STK24, SMAP1, SUCO, PCCA, ASAP3, DUOX1, BACH1, TIAM1, GJB6, GOLGA4, ANKRD35, GPT2, HSPB1, DSC1, SPTBN2, KLF6, SHOC1, HDHD3, MAPK6, SCAP, STAT3, ZSWIM8, ESRP2, KREMEN1, LGALSL, PRRG4, MPP7, TET2, RAB24, ABLIM1, IFFO2, STXBP5, SPTLC2, MAPK14, EXOC6B, BMAL2, GOLGA2, TMEM154, SLC15A1, GALNT1, BDH1, HSD17B4, BARX2, ESRP1, NCOA2, ARHGEF37, PPFIBP2, SGPP2, EZR, SERTAD2, ARHGAP1, PLA2R1, RHBDL2, MYCBP2, CASP14, EYA2, RASGRP1, POU2F3, NCOA1, CLIP1, LYST, NPLOC4, MAP3K1, SLC22A23, MYO1E, POLB, HDAC5, SLC9A9, SIRT7, ERBB2, DSG1, NLRX1, ABR, DSP, PLCD1, IDE, EVPL, RAB10, NHSL1, KIF1B, BRAF, MEGF9, DAPK2, KIFC2, MTA3, LIPK, MLIP, ACAP2, FBXW11, DUOXA1, SRPK1, MYH14, LPIN3, ZNF586, RAC1, THRB, ARHGAP32, ACADVL, PTPN13, NOTCH2, FBXL20, PLD2, LYPLA1, STRN, NPAS2, PKP1, HK1, KIAA0232, PPM1L, DOP1B, ZBTB7C, SLC16A10, TMOD3, HERC3, NPEPPS, TRIM29, TEX101, RALGPS2, SCNN1B, TMEM79, OSBPL2, TBC1D10A, MYO1D, HSDL2, LLGL2, GAS7, RND3, LRSAM1, CNTN1, ACP3, ZMYND8, ANKRD13D, CDC42BPB, SERPINB3, CPEB3, ACOX1, ZDHHC21, BTBD9, FAM135A, B4GALNT3, RNF19A, DOCK9, ATP6V0A1, RANBP9, KRTDAP, FOXN3, MAP4K5, GPCPD1, NBPF14, CDK19, XG, KRT1, SLTM, MTSS1, PLXDC2, CMKLR2, ME1, TET3, GAREM1, ELOVL7, POF1B, MAP7, CD36, IPPK, RHBDF2, PPFIA3, JARID2, UNC13B, GIPC1, PLEKHN1, RASAL2, EPHA4, PRICKLE1, KRT10, PTPN12, ZBTB7A, PHAF1, SLC25A43, SPTLC3, FRMD8, IL20RA, TOM1L2, NUMB, HOOK3, TMEM45A, CBLC, SIAH2, UBE2G1, USP32, HMGCR, EXPH5, TMCC1, CARD14, SUFU, WSB1, COBL, CLINT1, COBLL1, PPP1CB, AKAP13, P4HB, MAML2, ARL5A, TPM4, PIK3C2B, TTC39A, ZNF431, CMIP, KCNK6, ATP13A4, BICDL1, CDIN1, LRP11, HAL, PTPN3, RABGEF1, MPHOSPH6, CDYL, PLEKHA5, SMAGP, CALN1, ADAM17, S100A7A, DNM2, TSPAN5, TUT7, PERP, FARP2, TMPRSS11F, PRKCI, ELL2, CERS4, TMPRSS11D, STX12, PTK6, KDM5B, KLF3, SLC27A4, ERBB3, RAPGEFL1, RC3H1, TMEM165, ATP11B, MBOAT2, RALGAPA2, SCRIB, FNBP1, RAB1A, PCSK6, PAWR, TUFT1, IKZF2, GTF2IRD1, HMGCS1, TAOK1, NIPAL2, ARAP2, BLNK, CAMK2D, TACC2, MAL2, NPC1, GPLD1, DOCK6, PTPRA, UBE2E2, SRGAP2, PLBD1, NBEAL2, EEA1, RBM47, MAGI3, GAB1, DIP2B, CDH1, ANO10, JAK2, FAAH2, RELCH, AIG1, FRMD6, RTCB

Column: ADVS-12-e00216-s002.xlsx-Supplementary_Table_2-Unnamed_5
Genes (68): ULK1, ARHGEF18, UBC, UPP1, NT5C2, TNIP1, IL1RN, RAB11FIP1, USP53, SPRR2E, SNX9, ANXA1, KRT80, VEGFA, ACP7, KDM7A, MACO1, KAT2B, BCL2L1, TOM1, RAB5A, EPHA2, SLC28A3, LMO7, TRPV3, ERO1A, RDH13, USP6NL, ADAM9, HIP1R, TSC22D2, RAB31, HK2, HEPHL1, NFKBIA, FCHO2, SPRR1B, ELF3, GARRE1, MXD1, OXSR1, PPARD, ABCG1, BNIP3L, AMPD3, TRIP10, ADIPOR2, IL36RN, ATG9B, ZBTB43, TGFA, KLK5, PLCXD1, GFOD2, ZNF432, PIM1, TGM3, CSTB, SPRR2A, KIF13B, MAP3K9, ITPKC, FAM25A, CSNK1E, PPIF, TMPRSS11E, GPR78, SBSN
